Source: Rummagene, which extracts columns of genes from supplementary tables. Genes are given as human symbols even where the study used another organism, and not in the table's order.

Genes (5): ZFP92, MCAT, PNCK, TBC1D25, G6PD
Column: elife-70779-fig8-data2.xlsx-Raw_enrichment_results-Unnamed_3325
Caption: of the adjusted p-value of each term. See also Figure 8—source data 1 and **Figure 8—source data 2**  Enrichment results of the genes in the consensus module (colored ‘turquoise’)

Genes (5): ATP2B3, PDZD4, WDR13, IKBKG, TTLL12
Column: elife-70779-fig8-data2.xlsx-Raw_enrichment_results-Unnamed_3326
Caption: of the adjusted p-value of each term. See also Figure 8—source data 1 and **Figure 8—source data 2**  Enrichment results of the genes in the consensus module (colored ‘turquoise’)

Genes (5): PCSK1N, DKC1, PNCK, L1CAM, MPPED1
Column: elife-70779-fig8-data2.xlsx-Raw_enrichment_results-Unnamed_3327
Caption: of the adjusted p-value of each term. See also Figure 8—source data 1 and **Figure 8—source data 2**  Enrichment results of the genes in the consensus module (colored ‘turquoise’)

Genes (5): SLC35A2, PDZD4, MPP1, DNASE1L1, SULT4A1
Column: elife-70779-fig8-data2.xlsx-Raw_enrichment_results-Unnamed_3328
Caption: of the adjusted p-value of each term. See also Figure 8—source data 1 and **Figure 8—source data 2**  Enrichment results of the genes in the consensus module (colored ‘turquoise’)

Genes (5): ATP6AP1, BRCC3, PNPLA5, PIM2, L1CAM
Column: elife-70779-fig8-data2.xlsx-Raw_enrichment_results-Unnamed_3329
Caption: of the adjusted p-value of each term. See also Figure 8—source data 1 and **Figure 8—source data 2**  Enrichment results of the genes in the consensus module (colored ‘turquoise’)

Genes (5): OTUD5, PNPLA3, DNASE1L1, RAB39B, GDI1
Column: elife-70779-fig8-data2.xlsx-Raw_enrichment_results-Unnamed_3330
Caption: of the adjusted p-value of each term. See also Figure 8—source data 1 and **Figure 8—source data 2**  Enrichment results of the genes in the consensus module (colored ‘turquoise’)

Genes (5): UBL4A, SAMM50, ATP6AP1, TMLHE, KCND1
Column: elife-70779-fig8-data2.xlsx-Raw_enrichment_results-Unnamed_3331
Caption: of the adjusted p-value of each term. See also Figure 8—source data 1 and **Figure 8—source data 2**  Enrichment results of the genes in the consensus module (colored ‘turquoise’)

Genes (5): GDI1, GRIPAP1, PARVB, G6PD, SPRY3
Column: elife-70779-fig8-data2.xlsx-Raw_enrichment_results-Unnamed_3332
Caption: of the adjusted p-value of each term. See also Figure 8—source data 1 and **Figure 8—source data 2**  Enrichment results of the genes in the consensus module (colored ‘turquoise’)

Genes (5): IKBKG, ZFY, SHISAL1, TFE3, UBL4A
Column: elife-70779-fig8-data2.xlsx-Raw_enrichment_results-Unnamed_3333
Caption: of the adjusted p-value of each term. See also Figure 8—source data 1 and **Figure 8—source data 2**  Enrichment results of the genes in the consensus module (colored ‘turquoise’)

Genes (5): DDX3Y, NUP50, WDR45, IKBKG, MPP1
Column: elife-70779-fig8-data2.xlsx-Raw_enrichment_results-Unnamed_3335
Caption: of the adjusted p-value of each term. See also Figure 8—source data 1 and **Figure 8—source data 2**  Enrichment results of the genes in the consensus module (colored ‘turquoise’)

Genes (5): DKC1, BRCC3, MAGIX, SIRAL2, UTY
Column: elife-70779-fig8-data2.xlsx-Raw_enrichment_results-Unnamed_3336
Caption: of the adjusted p-value of each term. See also Figure 8—source data 1 and **Figure 8—source data 2**  Enrichment results of the genes in the consensus module (colored ‘turquoise’)

Genes (5): RAB39B, TMSB4Y, GTSE1, SYP, MPP1
Column: elife-70779-fig8-data2.xlsx-Raw_enrichment_results-Unnamed_3337
Caption: of the adjusted p-value of each term. See also Figure 8—source data 1 and **Figure 8—source data 2**  Enrichment results of the genes in the consensus module (colored ‘turquoise’)

Genes (5): TMLHE, CACNA1F, BRCC3, CERK, NLGN4Y
Column: elife-70779-fig8-data2.xlsx-Raw_enrichment_results-Unnamed_3338
Caption: of the adjusted p-value of each term. See also Figure 8—source data 1 and **Figure 8—source data 2**  Enrichment results of the genes in the consensus module (colored ‘turquoise’)

Genes (41): HCN1, PLK2, PDE4B, KLC1, KCNJ13, GALNT2, NRAS, FAM178B, OPRD1, KCNG2, CACNB2, DPYD, EIF2AK2, ERBB4, CACNA1C, PRKG1, FHIT, FOLH1, MAD1L1, ABCC8, KCNS1, HSPA9, CHRNA3, ATP2A2, SLC32A1, ZNF804A, DPP4, AKT3, CYP17A1, NGF, CDK5R1, ITIH3, GRM3, CACNA1I, SLC39A8, PDE4D, NEK4, CLU, TRPC4, PAK6, DRD2
Column: elife-70779-table6-data3.xlsx-eDESE_dist-The_drug-gene_interaction_term_results_of_the_potential_susceptibility_genes_of_schizophrenia_identified_by_eDESE_dist_in_DGIdb; elife-70779-table6-data3.xlsx-eDESE_dist-Unnamed_1; elife-70779-table6-data3.xlsx-eDESE_dist-Unnamed_3
Caption: the hypergeometric distribution test. See also Table 6—source data 1, Table 6—source data 2, **Table 6—source data 3**  The drug-gene interaction term results of the potential susceptibility genes of schizophrenia identified by eDESE:dist in DGIdb

Genes (346): YWHAB, ZSCAN31, ZFP57, CRHR1, PPP1R18, CENPM, CLIC1, PHETA2, KMT2E, IQANK1, MED8, SPIRE2, CACNA1D, TUBB, SLC39A1, ATG13, CEBPZ, NT5C2, ALPK3, FES, PAK6, FTCDNL1, ALG12, ZSCAN12, C4A, RFXANK, ZNF165, MPIG6B, LPAR2, KCTD13, EEFSEC, UQCC5, RNASEH2C, CHRNA3, ZBTB12, AGER, INO80E, CHADL, SREBF2, XPNPEP3, PDIA3, ZNRF3, CRELD2, PPP2R5B, PACSIN3, STAG1, CCP110, TWF2, YJEFN3, MMP16, RCBTB1, PCDHA10, AGPAT1, TAOK2, EP300, NDUFAF7, PLCL1, CYP17A1, ZNF184, BTNL2, PRSS16, AMBRA1, ZC3H7B, GIGYF1, MPHOSPH9, CREB3L4, TBC1D15, FAM114A2, VWA7, GALNT2, TBX6, PLCH2, THOC7, PPP1R16B, TNFRSF13C, B9D1, HYKK, NT5DC2, IER3, LACC1, TM6SF2, TTC14, SDCCAG8, CHRNA2, KMT5A, IREB2, MDK, KANSL1, ZKSCAN4, TP53BP1, TMED4, ELOVL1, COQ10B, H2BC15, CTNND1, H2BC5, PPP1R13B, PBRM1, RERE, VPS29, BAG6, ALMS1, DNAJC19, SACK1H, L3MBTL2, ZSCAN9, ANKRD44, DPEP1, CPEB1, RRAS, KCNJ13, C5orf63, TCTN1, SAPCD1, LPCAT4, BRD2, WDR55, APH1A, MRM2, GMIP, LETM2, DDAH2, EMB, PUF60, ZBED4, RPTOR, CELSR3, CCDC39, MAU2, BUB1B, NAGA, FAM120A, SNX19, ABT1, ACYP2, ABCB9, COG8, FUT9, ARFGAP2, ARL3, WDR82, ZSCAN23, XRCC3, PPP4C, DNAJC11, YPEL3, STIMATE, DGKZ, NDUFA2, CHRNA5, ACE, ABHD16A, PRRG2, TKT, CCDC122, LY6G6C, SLC9C2, ZNF281, NTN5, MAP7D1, GATAD2A, HLA-C, DPYD, MAIP1, GPN3, FLOT1, MED19, COA8, UBLCP1, PLCL2, ZNF391, CHMP1A, STH, GLT8D1, TRIM26, PBX4, HAPLN4, H1-5, SPCS1, DMTF1, ZNF592, IGSF9B, NSD3, SPPL2C, PPP2R3A, TYW5, SPATA2L, ZMAT2, KLHL20, FAM216A, PCCB, GFI1, SEPTIN3, PPM1M, SELENOH, MSL2, PSORS1C1, ANKRD63, PRRC2A, PLPP5, TLR9, MYO18A, MAP3K11, EHMT2, CSTPP1, PCNX3, RFLNA, ACTR1B, TRIM27, PRRT1, ZNF197, APOM, MYG1, PTPA, BTN3A3, VSIG2, HARBI1, PCDHA6, FOXN2, FUT2, NUDT1, SLC25A17, EDEM3, WDR73, VARS2, RNF112, SMDT1, CCHCR1, CILP2, SFMBT1, BTN3A2, GLYCTK, NAT8, PCDHA2, CXXC5, GATAD2B, C4B, PLCB2, LY6H, DDX56, TRAPPC3, DNPH1, DDHD2, PMM1, MLF2, MPL, C1orf216, COL11A2, WBP2NL, PPP1R11, GSDME, VPS45, ANKRD45, ITIH3, SF3B1, CNOT1, MAMSTR, NEK4, PGBD1, BTBD18, PRORP, NKAPL, CNNM2, ASPHD1, ZSCAN2, EID3, MUSTN1, ZNF664, NFKBIL1, SNAP91, CYP2D6, CYP21A2, KLC1, SLC60A2, TGM5, H4C8, NUP88, IRF3, RBFA, RNF5, LRRC37A, IK, PITPNM2, RLBP1, NAA16, POU5F1, PCDHA5, H1-2, AS3MT, HSPE1, DOC2A, BATF2, H2BC17, NMB, TSSK6, GSX2, ELAC2, EGFL8, HLA-DMB, ZSCAN26, ZKSCAN8, FEZF1, IP6K3, OGFOD2, PCDHA1, MAP1A, SUGP1, KCNG2, MAPK3, OGDH, DDR1, PTK6, EIF5, ITIH1, NOSIP, MUC21, MICB, HLA-DMA, ZSCAN29, SEZ6L2, GNL3, SKIC2, NDUFA13, SCRIB, NOTCH4, CTNNA1, MSH5, HARS2, VPS37A, ST3GAL3, ARL6IP4, PRR12, CCDC92, CUL9, SLCO4C1, TRIM38, ZNF35, FURIN, RBM26, ZKSCAN3, CYP7B1, ZSCAN16, ZNF823, SCAF1, ZDHHC5, DARS2
Column: elife-70779-fig7-data2.xlsx-Combined_gene_list-The_potential_susceptibility_genes_identified_by_S-PrediXcan_eDESE_gene_and_eDESE_isoform_in_the_five_optimized_brain_regions; elife-70779-supp1.xlsx-supplementary_file_1i-supplementary_file_1i_The_PubMed_search_hits_of_the_combined_susceptibility_gene_set_of_schizophrenia_identified_by_S-PrediXcan
Caption: eDESE:isoform in the five optimized brain regions. See also Figure 7—source data 1 and **Figure 7—source data 2**  The potential susceptibility genes identified by S-PrediXcan, eDESE:gene and eDESE:isoform in the five optimized brain regions

Genes (494): ZNF391, PARP3, FOXJ1, ATP1A4, LRRIQ3, LRP4, CFAP43, ZNF93, KMT5A, ADIPOR2, WBP2NL, PPP1R16B, RBM7, ACY1, SPIRE2, MED18, MFAP3L, MAD1L1, KLF6, THYN1, TMOD2, VPS45, ALG8, HDAC10, PTK2B, ZNF277, KCTD21, CACNA1C, MALRD1, COXFA4L2, CYP2D6, CCDC92, PEX39, CA9, PBRM1, RPL29, PGBD4, BRINP1, MMP16, GPIHBP1, ZNF804A, AMT, MTIF2, DNAH10, PCGF6, NCF2, NMUR2, ANKRD45, SPTSSB, ACSBG1, RNF122, PROB1, CHST1, ZSCAN26, IGSF9B, INAVA, KRT5, IFT22, SIKE1, ZBTB16, RCCD1, APAF1, HMGN4, MEF2C, IMPDH1, STK35, CS, MARS2, SV2A, CPT1B, PCDHB7, TTC12, CTDP1, YJEFN3, NT5DC2, SNORC, APLP2, TMEM243, CBX6, CEBPZOS, CPT1C, B3GAT1, ABCB4, CSTPP1, RNF146, KIF3C, BTBD18, SYNPR, CHRM4, SEMA6C, AGT, DPYD, FKBP2, PURB, STK11, CTSK, LDHC, BDH2, ITIH4, MRPL14, PHF5A, PACSIN3, ZNF322, SOX2, DCP1A, CTSW, DNAJC19, MSTO1, NCAN, KLC1, FRAS1, SNAP91, ALMS1, CNTF, CCDC62, CPEB1, SRSF4, CANX, DUSP16, MAFK, ARFGEF2, MLANA, SOX18, TCF20, UFSP1, UNC119B, PMFBP1, BAD, PRSS16, ATP2A2, L3HYPDH, DPYSL5, PLPPR2, PLCL2, CRIP3, ZNF732, IFT57, OGA, ZSCAN31, TMEM125, COL9A1, SLC12A6, ZBTB39, GTF3C3, NDST3, RUNDC3B, TRIM38, ZKSCAN8, ELAC2, RCOR2, THOC7, CHEK1, SCGN, SERPINC1, RNF112, ZNF365, SACK1H, HCN1, BTN3A1, CACNA1S, AIG1, PSD, HVCN1, CUX2, TMCC2, PTP4A3, FMNL1, FOXK1, CFAP97D2, NDUFA6, SFMBT1, NDUFAF7, MEI1, GALNT2, LRRC37A2, NAT8, SOS2, ERAL1, SP7, DCAF4, DBNDD2, CALN1, CIB1, TMPRSS5, CACNB2, TMEM59L, ZSCAN9, BFAR, SPPL2C, KCNB1, PBK, SMIM45, ARL17A, FGD3, DAND5, SFXN5, SATB1, PCDH20, PLPPR5, ALPK3, LRIF1, MUSTN1, TMEM192, POU4F1, INAFM2, DOLPP1, UQCR10, PDE10A, DRD2, LTAP1, C8orf48, ERCC8, PLA2G12A, RGS6, SORCS3, MEA1, MAPK8IP1, YPEL3, WDR7, CCDC175, SIRPD, FANCL, FGD6, LY6H, PPM1M, VGLL2, DGKI, DBNDD1, ANO10, ITGB2, TOP3A, TMEM40, NKAPL, SEPHS2, FAM180B, POLG, POLR3H, CCM2, ARTN, ACRV1, CENPE, ZSCAN23, ZER1, PAH, DHPS, CCN6, NAPSA, CALHM1, YBEY, ZFP69, GALNT10, CACNA1I, TSFM, CFAP184, TMEM9, KCTD10, KIF21A, C12orf76, GRAP, KTN1, FTCDNL1, OPRD1, SRR, AP4B1, TYW5, ACE, TUBB3, KLHL3, TOX, F2, ACTC1, LRRTM2, MARK3, FAHD2B, PTK6, TEN1, PARD6G, PRR12, SIAE, ADO, CHRNA5, TAT, ACTR5, CENPM, C2CD4A, NUP210L, INO80E, CIB2, FES, PEX5L, ELFN1, GPR27, EPO, NTM, ITGB1, TTC14, AGK, VSIG2, PTPA, PPP1R21, MRM2, MAPK3, MAMDC2, GSDME, ST13, WDR83, TRPS1, FPGT, BRINP2, ASPHD1, ZNF443, LRRN3, SKI, KCNJ3, NMB, TGFBR2, SVOP, CERS1, ANKRD36B, SPAG16, CKMT1A, PTK7, SNX30, NDFIP2, GOLGA6L4, NAGA, PCDH7, VPS33A, RORB, RNF40, CEP83, STARD9, LIMA1, ARHGAP44, GPR153, CHRNA2, ZNF684, PRR13, SNX32, ARMH3, FOXN2, OGFOD3, EFCAB5, BCAS2, WDR17, DGKZ, CXXC5, CATSPERE, IFT74, G2E3, ARHGAP40, KCTD13, PRR22, SYCE3, GLB1L3, ZBTB18, SMYD5, FAM222A, LPAR2, STN1, AKT3, ACAN, DTX3, PPP3CA, ITIH3, ELAPOR2, SH3GL3, IQCE, CHRM3, TCHP, UGGT2, CNOT1, CA8, LYSMD3, MRTFA, BICDL1, AMZ1, FKBP1C, GALNT15, RFTN2, TFR2, ABT1, MRPL22, PARD3, CKB, STK31, ZNF644, TIMM10, NSF, CHRNA3, EMC2, DNAJC4, ABCC8, ACTR1A, SLC9B2, NSRP1, BORCS8, PHETA2, SLC25A12, PRIM1, WNT2B, GOLGA8B, HS3ST5, SNX19, MLXIP, SMDT1, NTSR1, IFNW1, SCG3, CRABP1, CGA, CTNNBL1, NDUFAF2, BTN3A3, CSDC2, TRIM50, GNL3, PMVK, ZNF627, ROBO3, NHLH2, NIF3L1, RAB27B, FUT9, GPLD1, ARL3, PCDHGB2, SPRYD3, KCNIP2, ELOVL7, RPS17, ELOVL3, ZNF774, SV2B, CYP46A1, TEK, EIF2AK2, CLCN3, RABGAP1L, REEP2, PPP1CB, FYN, MAMSTR, SACK1D, HAVCR1, ZNF800, SRPK2, LRGUK, OPCML, SSH1, SF3B1, TKT, ABCB1, APLNR, BTN3A2, XPNPEP3, TDRD9, GFAP, CKMT1B, IGIP, ZMYND10, IREB2, VPS26B, PRSS56, PLEKHM3, ERBB4, PEX13, ERI3, FKBP6, FAM13B, PCCB, SGO2, TNFRSF13C, PTCH2, KHDC3L, SLC6A9, SLC9C2, PCDHA13, PRICKLE2, ACO2, EP300, CHD5, ZNF184, PREB, CATSPERZ, RASA3, ZFAND2A, KIF21B, SERP2, RASGRF1, ANKRD13A, PTGES3, RWDD2A, NMT1
Column: elife-70779-fig7-data2.xlsx-Combined_gene_list-Unnamed_1; elife-70779-supp1.xlsx-supplementary_file_1j-supplementary_file_1j_The_PubMed_search_hits_of_the_combined_susceptibility_gene_set_of_schizophrenia_identified_by_eDESE_gene

Genes (749): ZNF682, MLH1, SH3GL3, DLX2, SLCO3A1, TNPO2, RORB, ZNF823, CSRP1, DRC7, MAPRE3, GBF1, FAM221A, CATSPER2, BTN3A2, PPP1R16A, TACC1, MINAR1, COX19, INKA1, POLR3H, WBP1L, NHLRC3, THEM6, ZSCAN16, SNORC, TMPRSS5, RUNDC3B, ZNF184, GFAP, ATF1, SPATA24, CHLSN, CDHR3, ZNF707, GSDME, HNRNPA1, KLF6, FASTKD4, MAP4K1, PCCB, SRP14, LRRFIP2, GRIA1, PEX5L, TYW5, RPL3, SDCCAG8, CETN3, CHRM4, EIF3E, IMPDH1, SLC27A4, FUT9, GATAD2A, MIP, CA11, GIGYF2, PEX39, ZDHHC12, MEI1, ZFP41, BRAF, FOXK1, PHRF1, AGT, GPR153, DNTTIP1, XPNPEP3, TBC1D5, GDF1, SLC44A1, NT5DC3, CDK11A, ATG14, PLCB2, NR1H3, ALDH7A1, ZNF473, KLC1, REG1A, BDH2, ZNF774, C12orf76, PLIN5, SEZ6L2, UQCC6, EVL, ZNF322, LCN2, KDM7A, MORF4L1, CACNA1C, PRC1, ADAP1, GSTO2, IPO11, IPO13, PHETA2, NKAPL, NMUR2, CTSW, MARVELD3, BCL2L15, NISCH, USP8, CHD5, MYO5C, PRKACB, TRPC4, TCF4, REXO1, CTNNA1, TCTN1, FEZ1, SLC37A3, IGSF9B, RBFOX1, RAB27B, YPEL4, ADSL, ZSCAN26, NEGR1, MAPK8IP1, AP2A2, SLC51A, KMT5A, REEP2, ELOVL7, TCHP, MECR, CYP2D7, PNOC, BRINP2, SMARCA4, PTBP2, SLC26A5, CMTM6, JRK, RBM26, POP4, VWA5A, EPHA7, SLC9B2, CDK2AP1, GMNN, BTN1A1, ATXN2, MATN4, TESK1, DNPH1, FES, TRIM38, ZDHHC18, PTK6, IL17RB, NABP2, LRRIQ3, POLR3G, MDK, CENPM, ZFAND2A, ELAVL3, ROBO3, LYSMD2, SIL1, CCDC107, PPTC7, CRHR1, RWDD3, DENND4B, BCL2L12, MYG1, TNNI3K, MAPK12, DNAJB13, TSNARE1, AP3B2, MSANTD2, DIABLO, EEFSEC, L3MBTL2, PPP1CC, ACP2, BCL11A, TNFRSF13C, NSD3, FSCN3, MAN2A2, CHRNA2, MATR3, RARB, NDUFS3, B9D1, FGD2, METTL15, CEND1, THOC7, RANGAP1, RERE, PSMD6, ZNF391, ENDOG, APLNR, SATB1, CHCHD3, AP1S3, CABP1, STIMATE, CACNA1A, SCFD1, ZMAT5, BRINP1, KCNS3, DPF3, NFIX, BOLA3, FBXL17, HTR3B, KCNN3, HEPN1, SAAL1, NAA40, CSTPP1, MSR1, CACNB2, GOLGA6L4, RASGRF1, POSTN, CACNA1D, FSIP2, DOC2A, PLEKHF1, SLC12A9, KIFC2, ZBTB39, FAM222A, ARFGAP1, ADAMTS7, OTOF, CRIP3, EFCAB10, PCDH7, BORCS7, DCAF4, CCDC175, ZBTB14, FAAP20, CYP46A1, PRPF8, PTGES3, SLC12A5, SCRIB, JAK1, ARPC3, PRSS16, FBXO11, BAP1, TMEM74B, CISD2, SOS2, MAP7D1, CCDC24, MC1R, THAP2, RUSC2, PAH, TSFM, NFATC1, KCNB1, FER1L5, CKMT1B, ITFG2, ATOSA, DGKI, TRIM46, FMC1, KCTD18, CIZ1, TPH2, PPP4C, EFCAB5, SPTSSB, VRK3, PHF2, WDR17, ZNF365, EPB41L3, SNAP91, SNX32, TMEM175, UNC119B, ARL17A, CHD7, HSD17B6, STAT2, B3GAT1, CALHM1, ABCB1, HECW2, KIF21B, PPRC1, PER3, SRPK2, CPNE8, RBM6, PSD, HOMER3, FTCDNL1, NCAM1, CPEB1, ZKSCAN8, TMEM243, SIRPA, RTN4, NPIPB11, PARD6G, SERPINC1, NTM, FOXO3, PEX13, SLC35G2, FGA, DESI1, ZNF197, KIAA1755, LYN, PDE10A, ACTR1B, DHODH, PLPPR5, MANBA, SGCD, PLEC, ABHD12B, RFT1, TMOD2, COQ8A, SUN1, CAMKV, INTS1, PAK6, PPIL6, PCDH20, VPS45, HDDC3, TRPT1, CBX6, INO80E, C2orf92, KRT4, SIKE1, UBE2D3, PJA2, PHF21A, NFKB2, PPM1F, SMDT1, NSUN2, DPYD, CCNE1, TRPS1, ECM2, SMIM45, STAMBP, LINGO2, BTN2A2, CD47, PCDHGB4, RCC1, BTRC, TTC12, SLC68A1, TEKT5, ANKRD39, LARP1, PYCR2, SLC19A3, LIG4, LRRC55, DDHD2, NDUFAF2, RFTN2, SLBP, HSPD1, NDST3, ERBB4, AMZ1, WNT2B, PGM3, GPD1, UNC13B, PRMT7, PRKD3, GALNT2, JAM3, LRTM2, LRRC37A, CCDC92, MAIP1, IMMP2L, G2E3, CERS1, SPMIP3, FXR1, LIN7B, GLB1L3, TEX52, BANK1, TMEM9, TOX, SNX7, TLN2, TUBGCP6, DTX3, C5orf63, TTC14, CA8, GRM3, DENND6B, RHBDD3, DGKZ, THEMIS2, DBNDD1, PLXNB2, TSC22D1, GNG2, GLDN, NT5DC2, ADAM22, ASTN1, NEIL1, DLG1, TXNL1, SRSF4, FOXM1, DHX35, SEC11A, IQCE, FAM227A, SLC25A12, CIP2A, SETD3, MAMDC2, HAX1, WDSUB1, VSTM2L, JKAMP, SLC12A6, SGO2, SPCS1, LY6K, PRPSAP2, HMGN4, NDFIP2, TEAD4, POLI, TRNT1, GABRD, KNSTRN, SLC39A8, CRTC2, ZNF23, PIH1D1, TRMT2A, GLT8D2, STK31, FUZ, PRPF40B, CATSPERE, TPD52L2, ZFYVE21, ST3GAL3, IQANK1, C3orf62, RGS4, CUL3, SLC2A13, HSD17B14, KCNK4, ZNFX1, CYP2D6, PEDS1, SFXN5, TRMT61A, GALNT17, NUDCD3, NDUFS5, TPM3, ZNF592, UCP2, PARD3, CERCAM, L3HYPDH, BCAS2, FLAD1, PRSS51, ADGRG1, ABCB9, CSDC2, SVOP, ZBTB44, B3GALNT1, NEURL1, DRC3, NDUFAF7, WDR81, BTN2A1, MRM2, GDAP1L1, KIF5A, EIF2AK2, LRRN3, PAN2, UBAP2, UBR2, SCRT2, MTRFR, SLC38A7, PMM1, QTMAN, DIS3L2, ERCC8, PLEKHM3, CACNA2D3, MMAB, CHADL, CRBN, CUL9, NAV1, TSEN2, WASF1, ELAPOR2, ZNF684, KCNIP2, CARD9, CHST12, KCNK12, RPS17, ACO2, CYP7B1, KCNH3, BLM, CEP83, NT5C2, HVCN1, ORC2, RGS19, IFT81, PCDHA8, MOB4, SERP2, BTN3A3, DIMT1, HARS2, MESP2, GPIHBP1, CHST1, AKAP6, PLTP, SPTBN1, APC2, CGAS, DDX55, GOLGA4, METTL21A, GOLGA8B, ATP13A1, ADRA1A, GIT2, DRD2, C12orf43, ANAPC7, TKT, ALDH5A1, RAB21, KMT2E, TUBB3, VMO1, BBX, PRKCD, SMPD3, ASPHD1, PABPC1L, ZDHHC8, EMC2, ZFTRAF1, RBMS3, TGM2, LRRC37A2, RTN3, NAT1, KIAA0319, NETO1, SALL3, OPCML, STRC, SLC44A3, RGS6, EHBP1, CHRM3, MVK, RPA1, PPIP5K2, ATG16L1, SNRNP70, PTN, MALRD1, FKBP8, CFAP97D2, SBF1, MAPKAPK3, PRDX5, RHNO1, SKIC8, UGGT2, RIPOR2, LY6E, DYNLRB1, NDUFA6, UPF1, SCTR, MMP16, MITF, SNX17, MFAP3L, CAMSAP2, ACTR6, ATG13, LY6H, CRABP1, GALNS, SLX1B, SANBR, IDH2, GLYCTK, WDR73, TMEM125, VPS13C, SEC16B, ADGRB1, NUDT1, SLC9C2, ALDH3B1, GIT1, KANSL1, LPCAT4, SNX8, CIMIP2B, TAF5L, MKRN1, EGR2, NUDT8, YJEFN3, SLC22A7, NIPAL1, SCGN, CDKN2B, LLGL2, GLT8D1, IKZF2, TMEM218, HCN1, TCF20, CPT1B, GALNT15, CUX2, TSPO, NPIPB12, ASPDH, RABGAP1L, ASAH1, NPTX1, CDKN2C, VPS26B, PGBD4, KHK, GALNT10, TWF2, TMEM179, MARK3, PPM1M, LRRC4, CFAP119, MBD2, SLC5A6, ELAC2, ITIH4, SIRPB1, FOXJ1, DMXL2, CKB, PTPA, PPIL2, ARHGAP44, NUCB2, GNL3, NAGA, MAPT, ARL2, ERI3, DHPS, ANKRD45, DRAM2, SEC14L6, GNB1, ABHD14A-ACY1, ELOVL3, TIMM10, EML1, PCDHA13, DCTN2, BTN3A1, EIF3B, PCDHA1, CD34, ZEB2, FANCL, ABCC8, PPFIA3, ARFGAP2, RFXANK, PTPRS, ZSCAN9, TPBG, NEK4, DDB2, TAB1, ZNF627, CYB5R4, RWDD2A, SOX2, TFR2, SNX19, VRK2, ELFN1, S100A16, TBC1D15, CCN6, TRIM33, PGAP1, CLU, ATP5MK, SYBU, AKAP13, MLXIP, SULT1A3, VPS29, NGEF
Column: elife-70779-fig7-data2.xlsx-Combined_gene_list-Unnamed_2; elife-70779-supp1.xlsx-supplementary_file_1k-supplementary_file_1k_The_PubMed_search_hits_of_the_combined_susceptibility_gene_set_of_schizophrenia_identified_by_eDESE_isoform

Genes (612): H4C8, ACTR5, SFTA2, SYNGAP1, PLPP5, TCF19, PBX4, SNX8, CKAP5, H2AC14, GPN3, MDK, LRRC4, BTN3A1, ZDHHC2, HARS1, ITPR3, NMB, CNTN4, TMEM219, DENND4B, ZNF664, FOXP1, SLC17A3, H4C11, KCTD13, CYP2D6, C1orf216, PPP2R3A, TRIM39-RPP21, CILP2, PSORS1C1, TAPBP, H1-6, ZEB2, RAD9B, PPIP5K1, STRC, GPANK1, CDSN, HYPK, DNAJC19, RBM26, MAPK3, OR14J1, ZFYVE21, ABT1, PCDHA1, MSRA, OR2B2, YPEL4, H3C2, ABCB1, TRIM39, TRIM27, PRRG2, PCDHA9, EGFL8, MPL, POM121L2, SATB2, BCL2L12, OR2H2, MUC22, CLIP1, TUBB, SNX19, EEF1A2, GLB1L2, TAOK2, CUL9, CHRNB4, CKMT1A, TLR9, MACROD1, FKBPL, CARMIL1, ZMAT2, CLP1, REEP2, ZKSCAN4, CUTA, MMP16, MAP7D1, MSANTD2, TRANK1, SZT2, C2orf69, HLA-A, RNF38, PCDHA7, CDC20, CSNK2B, MED19, H1-4, BANK1, MUSTN1, FGFR1, HYI, PRKD1, LACC1, CLSPN, ZNF391, TTC12, FES, PPP4C, IMMP2L, RPP21, GNL3, FAM216A, ZNF311, PCDHA4, SPOCK3, SLC16A10, KCNJ13, AP3B2, HSPE1-MOB4, ATXN7, CSMD1, MAP1A, SLCO4C1, HIRIP3, TYW5, ELOVL1, H1-2, NT5DC2, CHRM4, NRM, FANCL, ZSCAN26, TCF4, PTGIS, UBD, HAPLN4, JTB, C6orf136, TGM5, SLC17A1, LY6G5B, HLA-DMA, MRPS30, LST1, ZNF165, ARHGAP44, C2, KDM4A, CACNA1I, HLA-B, ATAT1, ERBB4, IRF3, MED8, KCNB1, TTC7B, H4C3, MFAP4, GRIN2A, ATG13, TBC1D15, ARFGAP2, H3C1, F2, FANCA, PLCL1, ANKRD45, LRRC37A, BTN2A2, ZNF408, TRMT61A, SERINC4, NKAPL, ZSCAN9, SMG6, VPS45, TBC1D5, BRD2, LY6G6C, RBFOX1, RPS27, ZBED4, STAB1, ATP2A2, ZNF536, ALG12, ZBTB9, PLEKHO1, GMIP, ANKS1B, MTRFR, SPATS2L, ZNF322, SUGP1, NDUFA13, DCC, MOB4, CPEB1, OR2J3, C4A, IREB2, ZSCAN2, EYS, HSPA1A, SCAF1, GDPD3, YJEFN3, ZSCAN23, LSM2, LY6H, NGF, NRBP2, BOLL, ITIH4, PPTC7, SEMA3G, CTNND1, CNOT1, H1-5, ZSCAN16, RBFA, NAGA, OGFOD2, PCDHA8, ZCCHC7, OR2H1, NSD3, MAN2A1, BTN3A3, MFAP1, OR12D3, LY6G5C, TP53BP1, ZNF35, TM6SF2, H2BC11, GSDME, NUDT1, TNF, SEC11A, SETD6, ARHGAP1, UQCC5, DPEP1, MOG, IGSF9B, ANKRD63, VARS1, PCDH7, OR2W1, SF3B1, H2AC11, PAK6, COA8, VRK2, CACNA1C, TRAPPC3, PRKD3, HLA-DQB1, SREBF2, SLC66A2, NSUN6, NSF, AKT3, TSNARE1, BCL11B, SLC32A1, AGO4, KLHL21, FLOT1, HSPA9, KLC1, H2AC12, PPP1CC, MAS1L, ABCC8, YWHAE, DDHD2, RNF5, BAK1, ZSCAN12, SPATA2L, H2BC14, PSMD6, HSPE1, THAP3, MUCL3, H2BC5, ZKSCAN3, ADGRV1, HEATR5B, MAU2, IFT81, PRSS16, TTC14, PRR12, BTN3A2, ASPHD1, PCDHA11, ITIH1, PPM1M, PCLO, APH1A, ZNF276, PPP2R5B, PCDHA12, WDR73, ITIH3, GLYCTK, C6orf47, STAG1, NOSIP, SPHKAP, SLC17A4, WDR82, SPPL2C, TRPC4, GRM3, VWA7, TMX2, GLT8D1, GOLGA6L4, XRCC3, FHIT, NOTCH4, ST3GAL3, RILPL2, ZSCAN31, ZNF184, TMCO6, HLA-DQA1, HCN1, PRICKLE2, DDR1, H4C9, TBX6, DLX1, GATAD2A, MPHOSPH9, ZDHHC5, NDFIP2, OPCML, NT5C2, GTF2H4, TRIM8, PPP1R13B, PBRM1, NRGN, MICB, DPYD, MAPDA, IK, GSX2, NGEF, H3C8, H2AC4, KANSL1, PCDHA10, RTN1, ARL6IP4, BTBD18, NDUFA6, SEPTIN3, ZSCAN29, OR2J2, PRRT1, H4C13, VPS9D1, NPAS3, VPS29, RAB13, PCBP2, HLA-DQA2, BTN2A1, TUBGCP4, BACH2, C12orf76, H4C2, LY6G6F, CLCN3, EFNA5, TLCD3B, PCCB, H2AC6, SDK1, PCNX3, CREB3L4, MAPK7, SLCO6A1, CYRIB, CATSPER2, CREB3L1, TRIM31, TCF20, PLCL2, HARBI1, MRM2, H2BC17, H2AC15, BTN1A1, NELFE, IP6K3, LPAR2, RANGAP1, STH, ESAM, STIMATE, GPM6A, ATF6B, ATG2A, LPCAT4, YPEL3, CHMP1A, CENPM, NEGR1, EHMT2, PLA2G15, MAP9, DND1, CRHR1, GALNT2, H2BC13, ARL17B, ETF1, FXR1, FURIN, NCR3, EMB, PCDHA3, AMBRA1, ZNF852, RERE, PITPNM2, PPT2, HSPD1, HLA-DRA, PTPRF, SELENOH, WDR55, ENOX1, DAXX, DDAH2, RGL2, ALDOA, ALMS1, BORCS7, CLU, ZNF592, H2BC12, SERF2, SLC17A2, ALPK3, H2AC16, SPCS1, DOC2A, H2BC15, SDCCAG8, CACNB2, PLCB2, INO80E, AGPAT1, WHR1, KIAA1549, TRPV4, MARS2, SLC44A4, LETM2, APOM, NEK4, GALNT10, DGKZ, PCDHA6, SRPK2, ALAS1, AGO1, FIMP1, WNT3, PRRC2A, IER3, ZNF365, B3GAT1, PPDPF, ZNF407, THOC7, ELL3, PCDHA13, SNORC, NDUFA2, COQ10B, HVCN1, RRAS, SAPCD1, CLIC1, POU5F1, GIGYF2, CHRNA3, TMED4, LRP4, TRIM26, AGO3, SCAND3, BBX, CA8, CALN1, HLA-C, SOX5, CCHCR1, ADGRB3, SLC39A1, PHETA2, PSORS1C2, DLX2, BAG5, CDK2AP1, AIF1, H4C12, CCDC92, PDE4D, CA14, MAD1L1, WBP2NL, ANAPC7, VARS2, SNAP91, SGCD, EPHA5, H2BC3, RBMS3, STIMATE-MUSTN1, RFTN2, HYKK, HSPA1L, KLHL20, FAM120A, KIFC1, PDIA3, GATAD2B, HARS2, H2AC17, TSSK6, ZSWIM6, H3C10, NEU1, PBX2, AGER, TNXB, DRD2, TRIM9, H3C11, STAT6, ANK3, KCNG2, MSH5, THRB, ARPC3, DGKI, HSPA1B, NRIP1, KCNN3, NAB2, ZBTB12, HFE, SORCS3, CNNM2, LTA, PCDHA5, TGM7, SFMBT1, CXXC5, CYP17A1, DNAJC11, H3C3, ZKSCAN8, H2AC13, SPATA33, AS3MT, DNAJB7, ATP6V1G2, CHRNA5, HMGN4, H1-1, SLC45A1, RCOR2, PCGF3, SKIC2, TSBP1, H4C1, PGBD1, KMT5A, C6orf15, PCDHAC1, TCTN1, VSIG2, H3C12, ANKRD44, PRMT1, CFB, SRF, TRIM38, ZNF281, MAPT, TWF2, PPP1R16B, CRELD2, SMDT1, PCDHA2, GPSM3, ZFP57, MPIG6B, BAG6, HLA-F, PHF1, DDX39B, HLA-DRB1
Column: elife-70779-fig6-data1.xlsx-significant_genes_MAGMA-Significant_genes_identified_by_MAGMA
Caption: label represents the negative log10 of the adjusted p-value of each term. See also **Figure 6—source data 1**  Significant genes identified by MAGMA

Genes (476): TBX6, H3C1, ABCB9, MAP1A, ZBTB37, CNOT7, RRAS, DLX2, HARS2, SLC39A8, MAPK7, OST4, UQCC5, SIKE1, XPNPEP3, HCN1, SLC17A4, PCBP2, PDIA3, PLCH2, H2BC5, MSRA, ZSWIM6, SF3B1, MACROD1, SYCP1, GMEB1, WBP1L, ATXN7, ARPC3, CACNB2, HMGN4, BTN3A3, PDE4B, MPHOSPH9, GLYCTK, PSMA4, ALAS1, EFNA5, ZNF281, CXXC5, AS3MT, BTN2A2, ACTR5, BNIP3L, FANCI, MUSTN1, TSNARE1, KCNS1, SEMA3G, H4C4, DNAJC19, CHADL, CYP2D7, ANKRD23, SEC11A, NPAS3, SDCCAG8, ATG13, H3C3, ZNF536, DNAH1, SELENOH, GOLGA6L9, BOLL, H4C1, PRKD3, GATAD2B, ZNF391, ARL5B, SATB2, ZNF440, NUTM1, FOLH1, NRBP2, CNNM2, NGF, PPP1CC, ABT1, PPIP5K1, SFXN5, BAP1, FXR1, CDK5R1, FAM216A, TRPV4, TNFRSF13C, TMX2, HSPE1-MOB4, PPTC7, MAU2, ETF1, IQANK1, SETD6, YPEL3, MCRS1, CHRM4, HAPLN4, TOB2, C1orf216, H1-3, SLC17A2, H2AC7, PAK6, DGKI, MAD1L1, MRPS30, AMBRA1, EEF1A2, TCTN1, ARL3, GATAD2A, KMT2E, CHRNB4, ARFGAP2, NDFIP2, PPP2R3A, TYW5, PRSS16, TCHP, HYAL2, LRRC4, PDE4D, DRD2, CILP2, SERINC4, MAIP1, NXPH4, SREBF2, GDPD3, DGKZ, SIAE, FANCA, FOXP1, EIF2AK2, RILPL2, SLC66A2, OVOL1, TSPAN2, SFXN2, LCMT2, NAA11, BTN2A1, TLR9, TUBGCP4, FIMP1, H3C6, WDR73, CHRNA5, KMT5A, EXOC4, PHF7, SERF2, CKAP5, ZFYVE21, MPL, PLPP5, KCNJ13, TSSK6, KCNB1, H4C2, ABCB1, PLCL2, SRPK2, GALNT2, ARL17B, MFAP4, ZNF322, CYP17A1, HSPE1, NOSIP, CUL9, FES, CACNA1I, HFE, SFMBT1, ZEB2, RAD9B, TRIM38, SPATS2L, CRHR1, STAG1, PITPNM2, TWF2, KDM4A, C12orf76, PTGIS, CENPM, ZNF592, OPRD1, H4C9, MARS2, RFT1, VRK2, TCF4, TRPC4, TKT, GSDME, FAHD2B, MAPK3, VPS45, NAGA, RBM26, IK, TTC12, ALPK3, PPM1M, RPS17, NMB, H2BC12, CNOT1, GPM6A, H2BC1, RPS27, NCAN, MAPDA, WDR76, NAB2, ELAC2, PCDH7, STIMATE-MUSTN1, YJEFN3, CTNND1, SHMT2, DOC2A, SP7, BCL11B, DLX1, RCOR2, SCAF1, METAP1D, MAP7D1, HARBI1, GSX2, SND1, H4C3, SNX19, SRF, PCCB, RWDD2A, RBFA, ZNF197, AKT3, AGO3, H1-2, FAM178B, ANKRD13A, SLC17A3, MDK, CPNE7, SBNO1, FOXN2, ARHGAP44, H4C6, SLC25A17, PRMT1, BAG5, ARL6IP4, WDR82, PTPRF, IGSF9B, SPCS1, H3C4, BRINP2, RUNDC3B, KCTD13, CSTPP1, MFAP1, ITIH1, TCF20, CDK2AP1, ERBB4, NRGN, ZNF35, SNORC, CCDC134, H1-1, NEK4, SHISA8, IRF3, HSPA9, SLC32A1, LPCAT4, MFAP3, IFT81, ANKRD63, PHETA2, POM121L2, H2AC4, RPL13, MAPT, FHIT, DNAJB7, GNL3, SCGN, RBKS, CARMIL1, OGFOD2, RBX1, CYP2D6, ACO2, CA8, PRKG1, H1-6, STAT6, SEC61A1, CSDC2, LRP4, PPP4C, GIT2, PUF60, RFTN2, GRM3, ZNF804A, ATP13A1, TNNC1, H4C5, H2AC6, GMIP, TMEM219, RBMS3, PLCL1, FURIN, PLEKHO1, PPP1R16B, SPI1, PCGF3, ZSCAN2, MRM2, PLK2, NSUN6, DPP4, DPYD, GPN3, PRICKLE2, FANCL, H2AC12, SMDT1, LRP1, ADGRB3, CSDE1, FAM222A, BANK1, SLC17A1, TRIM54, BCL2L12, VPS29, HVCN1, MYG1, RNF38, SLCO6A1, MSL2, ZNF408, SMIM45, EFHD1, YPEL4, GLT8D1, NRAS, NDUFA6, ST3GAL3, NISCH, STAB1, GIGYF2, NT5C2, R3HDM2, BTBD18, ZDHHC5, UCN, BTN1A1, ZSCAN29, STIMATE, THOC7, F2, DENND4B, CATSPER2, TAOK2, H3C2, ZNF365, L3MBTL2, PBRM1, TLCD3B, BORCS7, MIGA2, MTRFR, ABCC8, B3GAT1, ALDOA, H2BC3, ANKRD44, ANAPC7, CACNA1C, ARHGAP1, NSF, C3orf49, ZNF823, PLCB2, VSIG2, MOB4, BUB1B-PAK6, TM6SF2, PPDPF, GOLGA6L4, TBC1D15, TBC1D5, BRAF, XRCC3, MYBPC3, BTN3A1, ADAM22, H2AC11, SPATA2L, H2BC11, MSANTD2, NDUFA13, INO80E, PACSIN3, COQ10B, PGM3, BTN3A2, PTK6, ITIH3, HIRIP3, HYKK, ITIH4, FTCDNL1, HECW2, ZMAT2, CREB3L1, SUGP1, AP3B2, PRRG2, CLU, RANGAP1, KANSL1, EPN2, H3C8, PPP1R13B, ZNF184, NUDT1, CHRNA3, CENPL, H2AC1, ATP2A2, RGS6, EP300, HSPD1, MAN2A2, NGEF, KLC1, KLHL20, SLC6A9, EPHX2, HYPK, COA8, NRIP1, KCNG2, TRIM8, RBFOX1, B9D1, NT5DC2, CCNB2, MED19, PRR12, WBP2NL, IREB2, DDB2, CPEB1, LPAR2, ESAM, AGBL5, ELL3, H4C8, NDUFAF7, ZNF491, H1-4, C2orf69
Column: elife-70779-supp1.xlsx-supplementary_file_1a-supplementary_file_1a_The_potential_susceptibility_genes_of_schizophrenia_identified_by_eDESE_dist
Caption: on the improved ECS by conditioning on the gene-level expression profiles (see details in **Supplementary file 1a**)  For eDESE analyses.(a) The schizophrenia potential susceptibility genes identified by eDESE:dist. (b) The GO enrichment results based on the overlapped susceptibility genes identified by MAGMA and eDESE:dist. (c) The PubMed search hits of the schizophrenia potential susceptibility genes identified by MAGMA and eDESE:dist. (d) Tissue significances generated by eDESE:dist based on the gene-level and isoform-level expression profiles. (e) Tissue significances generated by eDESE:gene/isoform using the gene-level and isoform-level eQTLs of Muscle Skeletal and Skin Sun Exposed Lower Leg. (f-h) The schizophrenia potential susceptibility genes identified by S-PrediXcan, eDESE:gene and eDESE:isoform, respectively. (i-k) The PubMed search hits of the combined susceptibility gene set of schizophrenia identified by S-PrediXcan, eDESE:gene and eDESE:isoform, respectively. (l) The GO enrichment results based on the susceptibility genes exclusively predicted by eDESE:isoform. (m) The genes in the consensus module (colored "turquoise") of the brain weighted gene co-expression network. (n) The potential susceptibility isoforms of the 55 overlapped genes. (o) The FDA-approved antipsychotics included in the DGIdb (v4.2.0)

Paper: PMC9005191 (part 165 of 167)
